Paper: PMC6151178
Source: Rummagene, which extracts columns of genes from supplementary tables. Genes are given as human symbols even where the study used another organism, and not in the table's order.

Column: NIHMS948437-supplement-2.docx-0-Gene_name
Genes (23): FLG, RFC1, PRRC2C, SUB1, SSBP1, PARP1, MPG, CIRBP, XRCC1, RPL32, LIG3, CSNK2B, SUPT16H, POLB, XRCC5, EMD, SSRP1, HNRNPUL1, XRCC6, EWSR1, NPM1, BCLAF1, RBM3
